Gene lists read by software from the paper's tables and supplementary files (Rummagene). Names were converted to human gene symbols, whatever the organism studied; row order is not kept.

Genes (7): EP300 HDAC1 HDAC2 HDAC3 KAT2A SIRT1 SIRT6
Column: 11658_2021_Article_305.nxml--Histone_modifier
Caption: of histone acetylation at Wnt, β-catenin, and FZD promoters can control their transcription (Table **1**)  Histone acetylation and modulation of molecules in Wnt/β-catenin signalingWnt1Wnt10aWnt6Wnt10bβ-cateninFZD3FZD4WIF-1SFRP1SFRP2DKK1

Genes (6): DKK1 FZD3 FZD4 SFRP1 SFRP2 WIF1
Column: 11658_2021_Article_305.nxml--Target_gene

Paper: PMC8903542
